Paper: PMC7933519 (part 5 of 7)
Gene lists read by software from the paper's tables and supplementary files (Rummagene). Names were converted to human gene symbols, whatever the organism studied; row order is not kept.

Column: Table_1.XLSX-1n-Unnamed_2
Caption: and ST trials, identified a list of 7,612 significantly differentially methylated CpG positions (DMP’s) (**Supplementary Table 1a**)  Click here for additional data file
Genes (2461): PITX3 SUV39H2 PXT1 WDFY3 MXD4 TARS3 SYT1 EPB41 E4F1 RIC3 PRKCH UGT1A4 CPNE1 CTSB PARP9 YWHAQ DCAF7 DOCK2 SENP1 ATP6V0D1 RHOQ ALDH3A1 INS INTS10 GRIK5 ZBTB3 TSSK1B MMP24 TRPM2 NID2 IMP4 SLC36A1 CLOCK RTN1 SIRT2 IRF2BP2 REV3L FTSJ3 CALB1 ZSCAN20 COX11 SRPK1 BPHL PYCR1 JAM3 RET GSC CORIN RTF1 CILP2 TTLL5 PARD6G HDAC10 LGR6 KDM4C IDH2 RBM39 ILF3 NUP50 MSC SP3 PNPLA7 KCNH1 POLA1 ATP8B1 ADCY5 LIMK2 JARID2 GRB14 AFAP1 SYT6 TCF7L2 TTC28 BDKRB1 AUH RBM20 YIPF5 ECHDC2 CUX1 EBF3 ANKS6 LCLAT1 TGM3 IDO1 POLR2K SYNE1 MAP7D2 SFN PGLS PSRC1 TRIM67 NOX4 TEX2 TACC1 ITIH2 ZC3H10 CHP1 CYLD MRPL17 NPHP1 HIP1 HSDL1 CCDC180 SCAPER WDR48 CEP350 AGAP1 SKA1 NOVA2 POLRMT MANBA ZEB1 RTEL1 HLA-F CA2 BNC1 ZBTB7C VIM ADCY1 PHF7 TOP1MT NTHL1 ZC3H3 SEMA5A PIP4K2C PCP4 BAHD1 NR0B1 AHNAK DDX10 STMN2 TDRD9 DNMT1 PINX1 RAD21L1 HMOX1 SART1 NR1I2 PRKAA2 PDHA1 MYRIP DLGAP2 XPR1 ZC3H7B PDK2 BAZ2B SYT7 MYO18A HIPK2 TOR3A ZNF423 AKR7A2 SRA1 SORBS2 NUP160 NDUFS8 TKFC CD47 ZNF239 DPF3 GLIPR2 DOCK10 MYBL1 DBNL DDIT4 TARS1 ARHGAP1 DLX1 RAB24 NOTCH1 PRKD1 SV2B PLEC KDM4D PHF6 ENPP6 EIF2AK4 ELAPOR1 ELP3 POU2F3 DEDD2 OSBPL7 COG5 OPA3 BCL2L1 PHETA1 MORC1 CD82 THBS2 ABCB8 TYMS SALL1 GAK SETDB2 CDKN2AIP ABCA4 TUBGCP3 ZNF263 LIMK1 C6orf89 CFAP20 SYNGR1 YIPF2 ZNF554 ARL1 SFSWAP TTR TCFL5 KCNG3 SGMS1 TRIP12 FGD5 INCA1 SGIP1 ARNT GTF2IRD1 TNNI3K FHOD1 NAPA BRD8 LTA4H NGF SMURF1 SYCE2 GLI2 ZSCAN23 NOAZFP NHS CYB5R2 GSTP1 POU5F1 UBA5 CCT2 THBS1 CENPI CDC14A PRKAA1 PSMA4 AGTRAP SWAP70 POU6F2 CLN6 ZMIZ1 ATP11B ZFPM2 MAMDC2 ACTN3 FOXP1 TDRD3 H4C7 THEM4 BCL11A ZNF500 TRAK2 MPC1 CCDC91 HSPD1 ME3 TSPYL5 XPC ZNF780B GCNT2 TEX14 SLC17A5 HDAC5 NME5 P2RX4 DNAJC9 ARHGAP22 UQCRC2 SATB1 MYRF LDHB PKD2L1 KCNK2 EBF1 CDC42BPB CANT1 DAB2 ELMOD3 VPS25 CPA3 F7 ZNF560 PHEX PAQR8 FOXN3 NAB2 GLUL IL6ST TESMIN PANK2 VSX2 PDCD2 DDX50 RER1 CLP1 ZNF219 CYP2A13 BMP1 WDR62 CAPN10 NSA2 SORBS1 KLF5 RFX5 D2HGDH FHIT NOM1 SGO1 DSP HNRNPUL1 FERMT2 NAAA PRKDC PARD3 RIT2 DLX3 CCDC62 PCK2 PTPRN CHMP7 ZNF584 NUMA1 PRSS12 ATIC GATD3 SOCS1 GPHN TGFB3 NABP2 ZNF81 EGLN3 RELCH FNDC4 HOOK3 STOML2 BRIX1 MDFI AGFG1 EPB41L3 ATP8B2 DMBT1 ZDHHC20 PPOX SLC30A6 EFHD1 NEK9 PTPRF PCGF3 AGK CYBA ZNF493 NPR3 CDCA2 A2M HIVEP1 ARFGEF1 SEC14L2 SPOP VAPB CYP27B1 CATSPERB MAL2 ALKBH8 DCUN1D4 SNRK FUT4 NR3C1 ARF4 AHCYL2 HSPA2 LTBP2 ZDHHC2 ARF5 SZT2 JAK2 SLC1A1 SLC25A14 NAA15 SRSF6 TDRD7 TCTN1 CCNDBP1 PSMD10 TSPAN4 HTRA1 AAK1 ZNF655 RGS2 CLIP4 SNCAIP KEAP1 UBE2J2 CASZ1 KIF15 TSR1 TEAD1 AFF1 NCAPH2 SNX27 SLC20A2 NPM2 EPAS1 DGKI BRWD3 NDST2 E2F2 ARL15 RBFOX1 CNST ARL4C PLXNA1 PEX6 CEP43 SLC39A11 CSNK1A1 SCYL3 L3MBTL4 NISCH MYH10 RAB5C TIA1 DLG2 TMBIM6 TNKS TOP3B MRPL55 IK HTR2A ZKSCAN5 ARPC2 UVSSA PRDM15 CFAP53 EHBP1 ACAD10 PAFAH1B1 GRB7 SPOCK1 RAI14 CRABP2 FRMD3 STRBP SMYD3 HCFC2 NPTX1 SASH3 UBAC2 HYAL1 COMMD9 SLC31A1 LMF1 DHX36 MAPK9 RAB37 PDCD6IP SLC35B4 MNS1 SERP1 ZNF415 AP1S2 NPHP3 USP6NL TMT1A SSBP3 FDX1 MAPRE2 CRTAC1 RNF144A ANO6 RGS12 ZNF18 KLK4 LDB2 HCFC1 ABT1 COLEC10 HCCS ZNF232 NDUFA11 PADI1 SSPN TRMT61A ZIC3 H1-2 NR1H4 LIG1 SNX15 FASTKD4 SLIT3 WDR75 WAPL NSMF CHL1 ATP23 RAP1GDS1 MAPK12 PCSK5 PEX2 MCAM PUSL1 STAMBP CRYGC CHMP5 ZNF660 B4GALT4 TOM1L2 PMPCA COQ10A ARL6 MARVELD1 DDX1 NR4A3 IFT52 LAMTOR5 WAS KPNB1 FREM2 NFIB TEKTL1 RPAP2 NEK6 LPP SLC25A19 ATP2A3 PHTF2 PLOD2 A1CF KCNK1 E2F5 UGP2 SNRPE C2orf42 GALNS GNAL ALDOA ZNF830 RGMB ZNF416 AUTS2 UBL3 ATL3 YAE1 CCN6 RCC1 IARS1 SDF4 CEP83 NRIP1 SORD MYG1 SMARCA4 ANK2 P2RX3 CTSL BSG ACSBG1 MYO1C STRADB ATAD3A ALKBH4 EIF2S3 SMAD2 TRIP13 DNAL4 LDHA LRPAP1 DMTN CDK8 TSC1 RPL35 IRAK2 CSNK1D DECR1 GPR143 SMARCD3 BAZ2A WDR19 ITPR3 ZNF574 PRDM8 PI4KA ARGLU1 KIF2A ACOX1 DIXDC1 SYT17 RARS2 BCL2L13 ZNF266 RORA C9orf78 SPC24 ZSCAN2 SMU1 ASPM FANCA NSG2 ARNT2 POLE3 POLR2I FURIN PSPC1 NSD2 DBX2 RNPS1 PRDM2 SHROOM2 ONECUT3 POLE2 RPS19BP1 CREM CRMP1 PTGS2 NPAS3 CPEB4 ADGRA1 MCC PHF20L1 CCND2 BECN1 FERMT3 PACS2 TENM4 SOX8 GNB5 FASTKD5 TIAM1 SOCS7 ACP1 SURF4 TTC38 MAN2B2 HNF4A CYCS TRIM46 AZIN1 KIF9 VSX1 LHX9 LRP2 EPN2 MAL DYNLL2 PIGZ NCOR2 ONECUT1 PLIN3 EPHB2 VTA1 KLHL22 TRAPPC9 PREPL CAMK4 ME1 CAST TBL1X STX8 STX12 EIF5B NFXL1 TAMALIN FOXP4 RPS6KB2 FAM53A IFT25 NFIC HADHB FHDC1 HMGN1 AGBL4 SLC9A3 DERL1 MFHAS1 RALGAPA2 PRAG1 RAPGEF5 DIP2B ZNF395 UBE2C RSBN1 HSPA9 CORO2B ITGA1 CTDP1 EIF4EBP1 RPTOR RBM6 SPRYD4 MICU2 TRMT1 PLCD1 GHR COX4I1 TFRC HAT1 HOMER3 PPP2R1A PNRC2 ETV2 STN1 NAGLU DUSP8 ARAP1 LMX1A MED27 CEPT1 RDH10 CXCL14 SPEG SCNN1D FYRD1 ZFP30 ANKLE1 RFX1 DHX16 BDNF RSRC1 ZNF175 SLC25A16 CKAP2L RASSF2 RAB9A TLR2 SAFB MRPS22 BTBD1 BMP3 ODF2 SLC2A4 NUP62 FAM20C GGA1 GNPTAB CBFA2T3 AATF ARVCF USP36 NARF ADCYAP1R1 SUPT3H CAB39 ZNF275 ANKRD37 NOTCH4 PPP2R5C NEK2 ZFP92 GLRA1 DUSP22 MCM3AP DDX28 ZNF345 RUBCN H2AX YY1 SEMA4C DNMBP CD1E DDX55 IFTAP CFAP99 DAAM2 DUSP4 TBX2 PAX6 H2AJ HSP90B1 MGRN1 ATP5MK TAOK1 PDE2A DNAH9 NPY NIPA1 EHD1 TMPRSS4 SOX1 ZNF34 ASPNAT KYAT1 HOXA4 UMPS SDHC PNKD MORC2 AFG2A TMEM132A AKAP1 CAV2 HDX ERCC6 FARP2 RCAN1 B4GALT7 DISC1 ADARB2 FOXH1 FNBP1 KCTD5 FAM3B COQ10B LIAS CDADC1 KLHL12 ZDHHC14 MYOZ3 MRPL49 ABLIM2 TMED5 ZNF777 CDC27 RAPGEF3 HDAC2 GNAZ GPR155 GORASP1 SERPINB1 SETBP1 WDR26 PTK2B TXN NCOA5 NMT2 ANKRD6 BEND3 ID4 ITGA4 SYTL2 ZNF69 MAPK6 RPS6KA2 LDAH FKBP1A SGPP2 TLN1 HSDL2 ROMO1 RPS15A CYFIP2 MTHFS POR CYFIP1 RHOT2 DOC2A SUMO2 STK11 GLS2 CIB1 BCL9 ACTR3B TSG101 NHLRC1 SPEF2 SMG7 NRXN1 PDLIM2 GOLM1 GALNT13 PANK1 EHD4 ADI1 PARVG DOP1B DYNC1H1 MYCL PEX14 HDGFL3 COPS3 NIPSNAP3B KDM6A GRIN2B PAWR PGA5 RAET1G EEF1D ARHGAP24 CSRP3 ZNF341 BTBD3 PARS2 PABPC5 DBF4B BTBD2 CAMTA1 MOK DAXX SSBP2 ATP2C1 SMC1A OSBP2 CSNK1G2 SPATS2L UACA GIPC1 ITGB3 HERC1 PPP1R12B SLC10A7 BMS1 TRERF1 OSR2 HOXA1 MZF1 ESPL1 OSBPL10 EID2 MGA PLK3 RNGTT ALS2 RAB11B FCHO2 TTLL11 PSMA1 FANCL KCTD1 ZNF507 MAML3 PPP1R13B CDKL5 PSD3 PFKM COMMD7 DNAJB6 NAP1L4 EIF1AD DNM2 CREBRF EEF1A2 EVX2 NEUROD1 PADI4 CRX H2BC15 CASP2 COA1 SULF1 PARP1 RPS27 AP3S1 RAPGEF1 CBS ULBP2 GLIS2 GFRA1 CIMIP2C PPARG SRRD USP7 SLC38A10 TOP3A SLC2A8 SRSF3 CAPZB ALDH1A3 ZMIZ2 TRIB3 TAF15 TUBGCP4 NCKAP1 TCEAL3 CFAP61 MACF1 PKN2 GALNT18 PRDM13 SAPCD2 FKBP3 KIAA0586 STIL PURG VKORC1 MYOF TBC1D1 SLC35F6 CABIN1 MESP1 ANP32A NMNAT2 AHCYL1 TIMM50 ERGIC1 POLDIP2 MAP2K6 PI4K2B PRKCA CTNNA2 CRADD HPR SLC26A11 ZNF462 SHANK1 GALNT2 TOP2B LIN28A NKTR TAF1B ASXL2 KHDRBS2 NTAQ1 CTBP2 LPCAT4 MMADHC WDR1 ZC3H14 CLN8 ZNF33A CPNE9 TAOK2 IRF2 TENM2 PIAS1 AP1M1 MDC1 EN1 ZNF630 ZC3H12D CDCA7L STMN1 TEPSIN P4HA2 COPS5 SEC63 SLC35G2 HOXD10 CASP9 MYO5A USP3 TSC2 STARD13 JAKMIP3 JMY CORO1A SUPV3L1 PSD DENND1A CAMK1D ZNF148 AKAP13 MYO1E ADGRB1 ZNF692 WDR33 EIF2S2 RPP38 NPHS2 HSPB6 EGFR AP3B1 PPA1 CCSER2 CCNB1 TRAPPC12 RAB11FIP5 HNRNPDL PRCP CAD SNX8 BACE1 SNAP91 DOCK1 ZNF827 SERBP1 RYR3 ARHGEF18 IPO11 HBS1L TPD52 PDF BCO2 MIB1 SLC30A1 COX15 NT5C CEBPG MKI67 SKAP1 MKNK1 STC1 AKAP12 VTI1A METRNL CELF2 NRIP2 MTX2 ABCB9 WDR12 WDR77 PPP3CA ERF XRRA1 AMMECR1 SLC29A2 MAP1B ANKRD13D ZNF212 UGT1A5 MRPL43 ODF2L RHOT1 MXI1 GCH1 CCNO EFEMP1 DHX37 SETD2 ZNF7 KMT5B UBXN1 SOX21 PIF1 BCOR NPAS2 RPS7 RNASET2 CPD USP29 TRAPPC6B CLPB CREB3L1 RUFY1 RBM14 ZNF517 MEIG1 HOXD12 SLFN11 CCDC92 CAT SELENOI UBE2I VAMP2 ECT2 NEUROD2 CRNN ATAD2 SFXN4 FLG2 CSNK2B SUN2 MAD1L1 APP ZNF24 ABCG2 ELP1 ZBTB41 FBXL18 NEUROG3 DDX41 TMEM50B ZNF667 AFTPH ENOSF1 GYPC ARPC5L CIRSR SLC44A4 KCNAB2 HABP4 MYO1A DLGAP1 ZNF468 PDK1 AP1M2 ARFGAP1 PPIA ZNF572 SP110 BAIAP2L1 RAB3IP RBM19 ALOX15 ATN1 SMG6 DMWD COX6B2 ZNF512 TIMMDC1 ABCE1 ECI1 SLC44A2 PCYT1A NOD2 CERS3 GALNT7 CRIPT ANXA11 SLC35D1 ELOVL2 PXMP2 NKX2-1 PATL1 UTF1 DHODH MTA1 TEFM NETO1 SYT13 CLK1 ADIG PXYLP1 SNX2 S1PR1 CDC25B RRP1 POU2F2 MRM2 NUB1 GRB2 NTF3 LPCAT1 LRTOMT ETV5 QSOX2 DDX49 CDNF NR2C1 TRUB1 UBXN11 OLFM1 ATXN1 HSPE1 LCA5 LIPE FBLN1 PRDM6 CYP24A1 DYSF KLF16 SLC5A8 BTK ZSCAN16 MRPS31 RSU1 APRT NUAK1 BLOC1S6 RXYLT1 CDKN2B ALX1 DLC1 RPS12 ALX4 ZDHHC16 HMGB2 MYO1D SRSF10 IPPK ALG12 RNASEH2B NKX2-6 TFIP11 CARD11 ZNF792 ZCCHC7 SLC22A11 CALM1 NPAT RC3H2 QPRT SPO11 FAH FNDC3A SCARB2 SIDT2 DUSP5 FLNC MFSD8 PROX2 DNAJC5 EED BEND5 IER3 FGFR1 RSBN1L POLD2 SOX11 ZNF546 TTLL8 CUTA WDR7 GABPB1 NEIL1 MYLK HOXC8 IMMT CTSZ FOXQ1 VGLL4 SNAI2 SHROOM1 WAC PELP1 CFDP1 ASCC1 PGK1 SVIL SP7 SUCLA2 CSNK2A1 NEK1 CEP164 DAPK1 FOXC2 CPEB2 MSX2 TRMU TBC1D5 LRP5 SAFB2 CGGBP1 ACOT11 NUCKS1 CLEC3B TCERG1 DIABLO AXIN1 CDC73 SHANK2 PEX5L H1-8 CNTNAP2 ZBED4 SYNE2 ZNF43 PSMG1 NCBP2 INTS5 MTG2 ARMC10 SORCS2 CPLX2 PRDM16 NFATC1 PRKAR2B PDE4DIP ZNF248 DLL1 DEAF1 STAR VENTX CA4 SFI1 ATRX PTPN13 STYXL1 SOX14 UGDH USF2 LIFR DCP2 SEBOX HTRA2 INTU AFM VPS16 CDK19 TOX3 THEMIS LRRN4 UBL5 LHX5 RPF1 TPPP IFT54 TOLLIP TUFM ADCY8 ASTL CPT1A DIAPH2 MT1E FUT8 SEC23IP TCERG1L CYP19A1 DRAM1 ZRANB1 MLLT10 CASP7 DUT VPS36 ACADL KLK12 TWIST2 PLCH1 ABHD14B ACSL4 TADA2A CCDC88A GPC6 NEUROG1 GNG7 DHX9 SHBG NLRX1 PLEKHA7 SCN8A RBMX G3BP2 PPM1M HMGXB3 RASSF1 TMEM217 VPS26C NUP107 TFDP1 ATF4 ITPKB TSPO NDUFA7 TMTC4 AFF2 INTS6 ZSCAN18 WNT7B SETD5 PARP16 MTSS1 NKX6-2 CLTB ZSCAN1 OCRL PIGT TIAM2 RPF2 FAM234A MOB1B IRX4 MYL12B ZNFX1 CPE PPP1R12A PHF1 PKP2 CBR1 PDCL ZNF565 DDR1 AHNAK2 DUS2 WNT6 TELO2 RFX2 NECAB1 DNAJC21 ITGA2 CDH1 CHD1 ESS2 ANO1 ATP6V1C1 SARNP BCDIN3D RAD18 GRM1 ZNF200 OXSR1 TMCC2 SHMT1 CFAP100 DNMT3A DOK7 SEMA3C HKDC1 LARGE1 EDA SGSH FOXK1 ZNF514 RARS1 HSPG2 SOX17 PPARA SLC35D2 RARB SLC6A17 ROBO2 HNRNPA0 HDAC4 TAFA2 ABL1 DYM MSX1 DLG5 RPS14 PSAPL1 FGF12 PLA2G4F SLC30A7 ZNF236 IFT172 ACAT2 KDM3B NPPC DDX4 PLIN5 FIGNL1 BRINP3 SYNJ2 LRRK1 KRT9 ZNF592 BUB1B DNHD1 ANK1 POLR2E KIAA0319L ITCH SOD1 PEBP1 CWC25 KLF6 GALNT16 TMEM208 ST20-MTHFS PAFAH1B2 SEC22C GRIPAP1 FGF14 RUNX3 EPC1 TMEM43 PNPLA8 TMOD2 ZNF133 GOLGA8B EGR2 TBX20 RUNX2 DDX47 SNRPA1 NDUFAF1 JAZF1 PPIL1 ABRAXAS2 IQCE TAP2 APLF DPYSL2 PHLPP2 IQSEC3 MSRB2 TAPBP PACS1 AQR MARVELD3 ARPC3 MYO5C AK9 LHX4 EYA2 GPM6A DLG1 GADD45B IRF1 ABI1 DLX2 VPS41 CDX1 PTPN14 SERF2 STX1A MICAL3 DFFA PRKCI ANKRD11 CPAP RPS3A HIVEP3 HIRA TPST2 POU4F2 ZNF625 SPTBN2 CLU PIPOX DCDC1 FAS OSBPL6 ARMC3 UBE4A RCN1 ZNF624 BBS4 TMEM63A TCEAL2 PHF10 NEBL HMGA1 FGF18 TUBA8 RBM4B CDK18 TRNP1 SUN1 SYN3 MRPL21 BABAM2 ATM ZC3H8 NCOA6 DNER EVPL ZNF385C STK24 EXOC3L1 ACACB PTPRG FHL2 IL17RD SNTG2 ZNF425 PER1 MACROD1 RNASEH2C TRAF7 NLGN1 CSPP1 PSMD4 ZNF3 SELENOS MAML2 SIRT1 ING5 MME HACD2 EZH2 DDX3X CNIH4 SIM2 MAPK8IP2 MRE11 CNOT2 TFEB IL15RA CNOT6L WDFY1 PTTG1IP VPS52 ATP5MG H2AC25 SERPINA10 ADARB1 CACYBP SACM1L SH3BP1 WDR35 ASTN2 RUNX1 TXNDC16 JPT1 COQ5 PHC2 PSMD1 SYT3 HINFP HYAL3 SOHLH1 NONO TMEM168 GTF2H4 ZNF233 SCARB1 SYT10 KANK1 DRG2 PAK6 PQBP1 EN2 TADA1 ID2 WDR4 CALD1 CCNT1 BIRC2 GPRC5C TP73 NKX3-1 NAP1L1 PAX2 SFPQ AGAP3 ELOVL6 ZNF805 SETMAR SALL3 BAG6 GALNT15 CHD1L NXN NEK11 ELAC2 KIT DCAF17 HBA1 ANAPC16 STX18 CABLES1 ZC3H7A ZNF143 RFX8 PSMA7 KCNJ11 ERAP1 S100A6 REPIN1 NUP214 ATP8A1 COX20 YLPM1 EHF ANXA7 MRPL44 HSPA5 DNAJA1 LIMD1 ABHD6 GOLGA3 TRIM26 FAM81B SOAT1 NTRK1 TAGLN3 PROZ ZFP36 TNRC6C DERA ZNF695 BBS2 MYBBP1A GCM1 DSPP PRR14 KIDINS220 RPS13 TBL1XR1 USP30 POLE PAX7 KIF11 EML3 ARPC4 MSH2 FOXC1 NCOR1 WASHC4 TAF5 GALNT9 ANKRD13A ZNF185 PTF1A BRF1 PDE3B ZBTB38 SH3PXD2A ALCAM MYO5B VOPP1 DOCK4 TRAM1 CASQ2 FRMD4A GSTZ1 RELA OBSL1 BBS9 SCNN1B LDLRAP1 SNRNP70 PROM2 FERMT1 SRCAP DNTTIP2 DMRTB1 FOXL2 JADE2 SIAH2 MTRF1L DTL ZNF707 HELLS POLR2D TFAP2A ADA GRHL3 NPHS1 GABRB2 NF1 TNRC18 RAB11A LLGL2 MAPK8IP1 NSDHL PXDN APLP2 YPEL5 GPX3 ALDH7A1 CTSE TMED1 MPRIP LIMS2 CREB3L2 GLE1 SLC25A12 ZDHHC12 ZNF846 ADAD2 ARHGAP17 DNASE2 SGCZ MARK2 BRD3 ZKSCAN1 FECH MT3 APBA1 METTL1 OTP ZXDC ZNF648 TRIM24 ZNF813 HES4 ATP11A ADORA1 IKZF1 GNAQ MYH9 SAXO6 INTS9 ABTB2 ZNF92 EVA1A TBC1D10A RPL27A CCDC40 SEMA4F PCM1 TOR1AIP2 ZMYM5 SLC5A5 RAPH1 PACRG PRKN ATP1A1 KNL1 UBASH3B UPF3A SYN2 KRI1 ZNF2 MAP1LC3A ACOT7 ZBTB9 CDC42BPA DCTN2 CHMP4B SLC37A4 ATR PSMB9 IFT80 PPM1B NIN ATP10A LPIN1 JPH4 ZNF544 AGRN FBXO43 RAD54L CDK6 GRM4 DLGAP3 SARM1 BLTP3B E2F8 THRB SPAG5 MRPL19 HOMER2 ADAD1 UBE2K MCM2 PKP4 POP5 FSTL4 NDRG4 POU3F4 PTPN1 RTTN RAB5B AKR1C1 STEAP2 PEX10 VPS33A ABLIM1 NPC1 NOTCH2 UBTF PLK2 SCAF11 UHRF1 SPG7 NEDD4L FAM111A BSN KIFC3 GTF2E1 NRF1 ATP6V1E1 ENTPD1 SLC25A46 CNPY1 ZBTB8A ARHGAP35 SNF8 PPM1H GOLT1A USP5 ATP2B2 ATRIP BOLA1 MICAL1 RABGEF1 ZRANB3 FAM120B PTPRO POLN ATG16L1 SFXN1 HERC3 KIFAP3 ZMAT3 HLA-E MBD3 PPARGC1B LSM3 GRID1 MLH1 MID1IP1 EXT1 FRMD8 DNAH2 STX6 SSR3 CPSF4 PSEN2 AKAP8L EMP2 CLEC16A RPL36AL HSF1 TGFBRAP1 ZNF385B TBXT ERAL1 CD58 WDR82 ARCN1 MITF POLR2C TNK2 SEL1L KLF12 SH3PXD2B CXCL12 MSH3 MAN1C1 BNIP3 PPP2R2B TCF4 LIG3 GRIA4 ATG2B SLC27A1 ARHGAP27 RYR2 CRYAB ATP10B MTERF4 MRPS9 WDR81 TMTC2 HLTF BHLHE41 CDKAL1 GAL MYC RPN1 IFT140 AP1G1 EEFSEC SERPINH1 JADE1 TRIM28 SMAD9 TMED3 RBFOX3 ACAT1 CITED2 RNF138 MDM4 MTUS1 NSUN2 TNRC6B DTNBP1 PUM3 KLHL1 XPNPEP3 DUSP11 TMEM108 SFT2D2 SPIDR KRT28 KCNIP3 RAD50 FGFR4 ALDH5A1 VWA8 PKHD1 ERGIC3 NPAS1 AKAP9 GREB1 WDR44 MAPK8IP3 ZIC5 NUBP1 BMP7 NELFE ATG5 NKX2-4 RAD51B LIN7C TIGD3 CDC25A GLB1L2 CAPRIN1 FGF13 ADD1 RCCD1 DAB2IP HOXC13 H2AZ2 HNRNPU TBC1D23 SMAD6 MAT2B GNL3 RBM3 AKR1A1 ZIK1 NIPA2 ZC3H4 SCG5 ZNF354A PTPA IGF2R LRPPRC NPHP4 GLI3 PRC1 PRKG1 PATZ1 SLC25A3 GASK1A AASS MYL12A NF2 IRF5 SNRNP200 ILF2 EHMT1 FAT1 KLF17 RAB41 SERPINA1 RAD21 DAP3 KLF15 KDM6B GATAD2A IER2 CSPG4 SNX9 NEURL4 RPL10 DKKL1 ZNF180 TCTN2 ACHE SYP HMX2 JRK MAGED1 UBE2N RGS7BP PTCD2 ATP5IF1 ANK3 MAOB TRH NCDN OGA ABCA1 SLC26A6 PPFIA2 LBX1 KDM8 DYNC1I1 GRIN3A GGA2 MESD PIK3R1 TFR2 RFX4 MARCKSL1 RERE PDCD10 FERD3L NFRKB DGKZ CHMP2B HP1BP3 UGT1A10 FYCO1 TSC22D3 DUSP9 HSPA4 ACTA1 PSMA3 NARS2 WDR45B CHPT1 MAN1B1 VASP ANAPC4 RFC1 CPEB1 FOXK2 FARS2 HTT PPP1R10 MYCBP RPS19 PLEKHG5 MGMT MX2 ABCB6 IGF1R MSH6 LHX8 DNAH1 SREBF2 MEX3D TPBG PITPNA KATNAL1 DAB1 RAB6A DENND6A SGMS2 TRIM29 DNM1L SIM1 AP1B1 POLI SRSF1 SPRY2 CEMIP NOCT GCDH PBX3 RAI1 MYO10 DDC EPHA4 NEMF CALB2 HEBP2 CCNI CTH COX7C AGPAT2 COPS4 IKBKG COPG1 ITK DHX32 NDRG1 MRPL32 TLE5 DPP7 MRPL13 DDX18 EPPK1 PFKL RBM28 NOL11 UNKL RRAGD FN1 TSEN15 DYNC2I1 LATS2 POU2F1 RANBP3 HTR6 PYROXD1 RAB3A POT1 FRMPD3 OPA1 SATB2 TCF3 EXOSC8 PMPCB BCL6 ZNF568 KIF18A PNPLA6 BKGD TK2 MACROD2 GRIP1 THAP5 SLC44A1 IDUA EEF2K CYP46A1 WNT7A HMG20A ZNF184 NFIX ECE1 CACNA1C STK10 FANCD2 APBA2 FOXO1 RHOBTB2 EHMT2 UBXN10 LRRC59 SCP2 THSD4 KIF23 KIF24 ABR PPP1R15A CTNNA1 KLHL20 APC NDE1 ITGA8 ZFAND2A PLA2G4A EYA4 PAICS RAB22A MED6 PLEKHM3 FOXJ2 CD34 REEP6 AGBL5 CYP4F12 RBM5 BARHL2 HDAC1 EOMES RPS6KA1 MARCKS PLVAP STARD10 SF3B4 PMS1 SEH1L LZTS2 SUMF1 BRCA2 RYK ANXA5 HMMR UNC45A STAT5A ZNF277 KRT78 ERBB4 SCN5A HK2 NTSR1 ACOXL VRK1 SRCIN1 NTRK2 TAOK3 ATP2B3 SIL1 GFI1 SPATA2 LDB3 AIRE CILK1 RNF213 GLIS3 TPT1 INO80 ADAR SLC16A13 PTP4A2 ICA1 EDC3 TOM1L1 CHEK1 CCDC137 MSI2 H2AC14 ESD ZDHHC17 SSBP1 CTTN KALRN TERT ADIPOQ NVL RAB2A ITPR2 USP10 PRPF18 GLIS1 TBC1D17 LMTK2 DUSP16 SMARCA5 ACLY ADD3 ZNF654 RANBP2 BFAR KRIT1 NEDD9 RAB10 CTNNAL1 COG3 ABAT RASGRF2 TRIM27 SPPL2A KDM5B NTAN1 HIF3A KGD4 LSM10 PET117 PRKCE COQ6 TRIM39 KIF27 ZNF800 NID1 PMEPA1 CERS6 RBM27 MACO1 TOMM7 DYNC1LI2 PAK1 ATP1B1 PIERCE1 GLRX5 ZNF829 RBX1 CMPK2 GBX2 RPAIN CABP1 MAPT FEM1B MARK1 MLLT3 KIF20A PLEKHA3 AGBL2 SMDT1 ARSG RBM15B OCIAD1 EPHX2 ATP5F1A YIF1A TTC19 GPRC5B PER2 FBXO5 ZNF444 HJURP MLH3 TBX6 SMS PSMB3 GRHL2 TACR1 RNH1 DCLRE1C NRSN1 PDE8A GOLGA4 SFTPB ZNF48 ZNF19 MIER3 PTPRK SYNRG LRRTM1 KDELR1 NEB ZNF217 POU3F2 MCUB CNOT1 AGPAT3 NRL GUCA2B NSFL1C MAP3K7CL ACTG1 PTBP3 EBF2 TAF1A WIZ DNAH12 CTNND2 METTL16 VEGFA CCNJ ENOPH1 TDP1 CHCHD6 RAD52 ATF3 RREB1 MAPKAPK3 UBE4B CLIC2 PHACTR1 WT1 CBX1 TMEM175 DDX6 NOL9 MAD2L1BP HNRNPH3 PNPLA4 CSF2 TBCK ACADVL SETD7
